Paper: PMC5842023 (part 2 of 2)
Source: Rummagene, which extracts columns of genes from supplementary tables. Genes are given as human symbols even where the study used another organism, and not in the table's order.

Column: medi-97-e9817-s005.xls-TableE5_lncRNA_EA_vs_control_DE-Target_official_symbol
Caption: Supplemental Digital Content
Genes (988): A2M ABHD1 ABRAXAS1 ACADM ACER3 ACSL4 ACYP2 ADAMTSL4 ADGRE1 ADM2 ADTRP AGER AGO3 AGPAT3 AIM2 AIMP2 AKT3 ALB ALDH3A2 ANAPC15 ANGPTL4 ANKRD22 ANKRD44 ANXA1 AP1S2 AP2B1 AP2M1 AP5M1 APBB1 API5 APOA1 APOBEC3H APOF APOH APOL1 APOL2 APOL4 APOL6 APOO ARHGEF6 ARHGEF9 ARID1B ARMC1 ARMC6 ARSA ASAH1 ASPHD1 ASPHD2 ATF3 ATF7IP ATL3 ATP5MK ATP6V0A2 ATP6V0D1 ATXN3 AUP1 B4GALT4 B4GALT7 BACE2 BATF2 BAZ1B BBC3 BBIP1 BBX BCAM BCL2 BCL2L2-PABPN1 BCL7B BIN1 BKGD BLCAP BLM BLOC1S1 BLOC1S4 BMPR1A BMX BRI3BP BRSK1 BTBD3 C14orf93 C1QC C1orf198 C2orf81 C3AR1 C6orf136 C9orf153 CACNA1D CACNA1E CACNA2D2 CACNG8 CALHM6 CAMK1D CAMK2G CARD8 CARF CASP5 CASP7 CATSPERE CBS CC2D2B CCDC117 CCDC14 CCDC142 CCDC91 CCL4L2 CCL8 CCNB1IP1 CCNC CCND3 CCNG2 CCR3 CCT3 CCT6A CD1E CD226 CD27 CD274 CD300A CD302 CD3D CD69 CD84 CDC42EP3 CDCA3 CDK11A CDK6 CEACAM1 CELF1 CELF2 CEP170 CEP295 CEP68 CEP78 CERCAM CFL2 CHD4 CHKB CHP1 CHRFAM7A CHRNG CIBAR1 CIMAP1B CLCN2 CLDN15 CLDN7 CLEC2D CLINT1 CLIP3 CLIP4 CLPP CLPX CLSTN1 CMKLR1 CNKSR3 CNOT2 CNOT3 CNOT6L CNOT7 CNOT8 CNPY3 COIL COPB2 COX20 COX6B2 CPT1B CRLF2 CRTC3 CSF2RA CSNK1G1 CSTB CTCF CTDSPL2 CTSW CUL4B CX3CL1 CXCL10 CYB561D1 CYB561D2 CYFIP1 CYLD CYSLTR2 CZIB DACH1 DAP DAP3 DAPK2 DCTN1 DCUN1D1 DDHD1 DDR1 DDX3X DDX42 DDX46 DDX5 DDX60 DDX60L DENND11 DGKA DHDDS DHRS9 DHX57 DIS3L2 DMAP1 DNAJB6 DNAJC19 DNAJC7 DNM3 DOCK10 DOK1 DPF2 DPP4 DPYS DQX1 DTL DYNC1I2 DYNLT1 DYSF E4F1 EAPP EEF1AKMT1 EEF1D EEIG2 EFHB EIF1AY EIF2AK2 EIF3A EIF3E EIF4G2 EIPR1 ELMO1 ELP6 EML2 EML4 EPB41L3 EPSTI1 ERGIC1 ERGIC3 ERLIN2 ERMP1 ESYT2 ETNK1 ETS1 ETV7 EXD1 EXOC3 EXOC3L1 EXOSC1 EXOSC9 F8 FAAP24 FAM110A FAM135A FAM168A FAM174B FAM227B FAM3B FAM47E FAM8A1 FANCL FARP2 FARS2 FBP1 FBXO32 FBXO6 FCER1G FCGR1A FCGRT FDFT1 FGD6 FGF13 FIP1L1 FLNA FNDC11 FOXN3 FRMD8 FRY FTO FXYD1 FYN G3BP1 GAD1 GALK2 GALM GALNT1 GAPDH GAPT GARIN5B GATD3 GBP1 GBP2 GBP3 GBP4 GBP5 GBP6 GCH1 GCLM GCNT4 GDPD3 GFOD1 GFRA3 GIGYF2 GIMAP2 GINM1 GK GLTP GMFG GNAI2 GNAT1 GNB2 GOLGA6L10 GOLGA8N GOLGA8Q GOLGA8R GPKOW GPR160 GPR183 GPRIN3 GRK3 GRK4 GTF2I GTF3C3 H3-7 HACD2 HACE1 HADHB HAUS1 HAX1 HDAC5 HDAC8 HDLBP HELZ HES2 HLA-A HMGB1 HNF4A HNRNPA1 HNRNPA3 HNRNPU HPS5 HSD17B10 HSD17B4 HSPA2 HSPBAP1 HTRA2 HUWE1 HYAL1 HYAL2 HYAL3 IDO1 IFFO1 IFI35 IFIT3 IFITM1 IFITM2 IFITM3 IFRD1 IFRD2 IKZF2 IKZF3 IL11 IL13 IL15RA IL1RN IL2RA IL3RA IL5RA INO80B INO80C INPP4B INTS12 INTS13 INTS14 INTS6 IPO5 IPO7 IRF1 IRF7 ISG20 ISOC2 ITGA4 ITK ITPR2 IVD JAK2 JCHAIN KANSL1 KAT6B KCNJ14 KCNMA1 KCTD7 KDELR1 KDM1B KGD4 KIAA0232 KIAA1143 KIF1B KIFC1 KLC2 KLC4 KLF12 KLHDC7B KLHL24 KLHL6 KLRB1 KMT2A KMT5C KPNA2 KPNB1 KRR1 KRT79 L3MBTL3 LAMP3 LAMTOR4 LAP3 LARP1 LBX2 LCK LCLAT1 LCP2 LDHA LENG1 LEPROTL1 LGALS8 LHFPL2 LILRA5 LILRA6 LILRB2 LILRB3 LILRB5 LIMK2 LIMS1 LIPM LMF2 LMNB1 LONP2 LOXL3 LPAR6 LRRC37A2 LRRC58 LRRC8E LRRIQ3 LRRK2 LRSAM1 LSMEM2 LTB LTB4R LTBP4 LUC7L3 LY6G6C LYPD5 M1AP MACF1 MAN2B1 MAN2B2 MAP3K2 MAP7D1 MAPK8IP2 MAPKAP1 MAPKBP1 MATK MATR3 MBD3L2 MBNL1 MBOAT2 MBOAT7 MBP MCCC2 MCM7 MEAF6 MED13L MED14 MED17 MEF2D MEMO1 MFGE8 MFSD1 MFSD6L MIOX MLKL MLLT10 MLYCD MME MMS19 MOB3C MOGS MOV10 MPRIP MRAS MRE11 MRFAP1 MRFAP1L1 MRPL44 MRPL51 MRPL53 MRPL55 MRPL58 MSH2 MSL3 MSMB MSMO1 MSR1 MT2A MTFR1L MTIF2 MTMR3 MVK MX1 MX2 MYB MYL11 MYLK MYO15B MYO7B MYSM1 NAA50 NAA60 NAB1 NAP1L1 NARS1 NAT14 NAT8 NAT9 NBAS NBN NCAPD2 NCAPH2 NCEH1 NCF1 NCKAP1L NCKIPSD NCOA4 NCOA7 NDRG2 NDUFAF1 NDUFB1 NDUFB2 NDUFB3 NDUFB5 NEIL2 NEU3 NF2 NFE2L1 NFKBIZ NIN NKG7 NKIRAS2 NOAZFP NOP2 NOP53 NPRL2 NPTXR NR1H2 NR1H3 NR3C1 NRDE2 NRN1 NSD1 NSDHL NT5C NT5C3A NTRK1 NUFIP2 NUP54 NUP93 NUSAP1 OAS1 OCIAD1 OFD1 OGG1 OIP5 OTUB1 P2RY14 P2RY2 P2RY6 PAK6 PAM16 PAN3 PARD3 PARP9 PARS2 PAX5 PBRM1 PC PCCA PCCB PCGF1 PCLAF PCYT1B PDCD1LG2 PDE4B PDK1 PDK3 PDXK PEX12 PFKFB4 PFN2 PGAP2 PGGT1B PGLS PHACTR2 PHC3 PHF11 PHF23 PHTF2 PIGH PIGP PIK3C3 PIK3R1 PIK3R6 PINLYP PIP5K1A PKD1 PKHD1L1 PLAUR PLD3 PLEKHA4 PLEKHB1 PLPPR1 PLSCR1 PMF1-BGLAP PML PODXL POLR1D POM121C POMT1 PPARA PPAT PPCDC PPFIBP2 PPHLN1 PPIE PPIP5K2 PPM1A PPP1R7 PPP2R5C PPP6R2 PRDX1 PRKAB1 PRKCD PRKCH PRKRIP1 PRMT1 PRORP PRPF31 PRPF8 PRPSAP2 PRR14L PRR16 PRRG1 PRUNE1 PRUNE2 PSMA4 PSMB8 PSMB9 PSMC3 PSMD3 PSME3IP1 PTP4A2 PTPA PTPN12 PTPN20 PTPRC PYCR1 PYM1 QNG1 QTMAN RAB11FIP4 RAB30 RAB40C RAD51 RAD54L RALA RALGAPA2 RANBP2 RAP1B RAP2A RAPGEF2 RAPGEF6 RASA2 RASSF1 RBCK1 RBIS RBM12 RBM26 RBM33 RBMX RCC1 RCL1 RELA RELL1 RERE RETN RHBDD1 RHBDF2 RHNO1 RHOT2 RIT1 RMDN2 RMI2 RNF10 RNF19A RNF213 RNF41 RO60 RP9 RPA1 RPL13 RPL19 RPL28 RPL3 RPL32 RPL39L RPL6 RPS6KA1 RPS6KA2 RPS6KA3 RPS9 RRP1 RRP12 RTKN RTP4 RUMY3 S100P SAMD4A SAT1 SBF1 SBNO1 SCAF11 SCAF8 SCARF1 SCO2 SCRN1 SDHAF2 SDHAF3 SDHB SEC23IP SEC31A SEC63 SECTM1 SEMA3B SEMA3F SEMA4B SEMA5B SEPHS2 SERHL2 SERPING1 SF3B1 SFMBT2 SH2D3C SHISA7 SHLD1 SHOC1 SIAE SIN3A SLC12A6 SLC16A3 SLC22A5 SLC25A29 SLC25A45 SLC27A3 SLC2A13 SLC35B2 SLC35B4 SLC35H1 SLC38A3 SLC39A13 SLC49A4 SLC5A3 SLF2 SLFN12L SLFN13 SLFN14 SMAD2 SMAD5 SMARCC2 SMARCE1 SMC4 SMIM15 SMIM19 SMPD3 SNX11 SNX20 SNX6 SOCS1 SON SORBS1 SORT1 SPATS2L SPCS3 SPHK1 SPMIP4 SPON2 SPTSSA SQOR SQSTM1 SRSF11 SRSF6 SS18 SSBP4 SSC5D STAC3 STAG2 STARD5 STAT4 STAT5A STAU2 STOML1 STRADA STRN STUB1 STX11 STXBP1 STXBP5 SUGT1 SUMF2 SUMO3 SUPT5H SUSD1 SVBP SYCE3 SYNE1 TAB2 TAF1D TAOK1 TAP1 TAPBPL TARBP2 TASOR TBC1D5 TC2N TCEANC2 TCF12 TCF4 TCF7L2 TCP11L1 TEAD2 TEC TFPT THOC2 THOC5 THUMPD1 TIFA TIGD3 TIMM23 TIMM50 TLN2 TLX2 TM2D1 TMBIM6 TMC4 TMED10 TMED5 TMED8 TMEM106B TMEM115 TMEM123 TMEM132A TMEM135 TMEM138 TMEM150B TMEM176B TMEM190 TMEM205 TMEM219 TMEM238 TMEM244 TMEM273 TMEM44 TMEM92 TMOD2 TNFAIP8 TNFSF10 TNFSF13B TNPO1 TNRC6B TOM1L1 TOP2B TOPBP1 TP53INP2 TPP2 TRAF3 TRAF5 TRAPPC14 TRAPPC8 TREX1 TRIM2 TRIM22 TRIM28 TRIM5 TRIM52 TRIM6 TRPS1 TSEN34 TSPAN5 TTC14 TTC31 TUSC2 TWF1 TXNDC15 TYMP U2AF1L4 UBAP2 UBASH3B UBE2L6 UBE2S UBE3A UBR5 UBR7 UCHL5 UFM1 UGCG URI1 UROD USF1 USP1 USP19 USP28 USP3 USP40 USP48 VAMP1 VAMP5 VAV1 VDAC2 VILL VMA21 VMP1 VPS35 VPS8 VPS9D1 VSTM5 WARS1 WBP1 WDFY1 WDR17 WDR49 WDR54 WDR83 XAF1 XPC XPOT XRCC1 XRN1 YLPM1 YME1L1 YWHAZ ZAP70 ZBP1 ZBTB17 ZBTB20 ZBTB37 ZBTB41 ZBTB44 ZDHHC19 ZDHHC20 ZEB2 ZFAND1 ZFAND6 ZFC3H1 ZFP90 ZFY ZGPAT ZMYND10 ZNF100 ZNF202 ZNF208 ZNF250 ZNF263 ZNF35 ZNF426 ZNF430 ZNF468 ZNF562 ZNF580 ZNF582 ZNF628 ZNF66 ZNF668 ZNF675 ZNF680 ZNF706 ZNF707 ZNF708 ZNF766 ZNF800 ZNF81 ZNF84 ZSCAN30

Column: medi-97-e9817-s007.xlsx-TableE7_lncRNA_EAL_vs_control_D-Target_gene_id
Caption: Supplemental Digital Content
Genes (1204): A2M ABCB7 ABCD4 ABHD1 ABHD2 ABRAXAS1 ACAD10 ACADM ACE ACER3 ACLY ACOT11 ACP2 ACSL4 ACTB ACTN4 ACYP2 ADAMTSL4 ADARB1 ADGRE1 ADGRG1 ADGRG5 ADM2 ADSS1 ADTRP AEBP2 AGER AGO3 AIM2 AIMP2 AJUBA AKT1 AKT3 ALB ALDH3B1 ALG8 ALKBH2 ANAPC10 ANAPC11 ANAPC15 ANGPT1 ANGPTL4 ANGPTL8 ANKRD22 ANKRD6 ANO10 ANO9 ANXA1 ANXA11 ANXA2 ANXA5 AP1M1 AP1M2 AP2M1 APBB1 API5 APOA1 APOBEC3H APOF APOH APOL1 APOL2 APOL4 APOL6 APOO APTX ARHGAP21 ARHGAP4 ARHGEF17 ARHGEF9 ARIH2 ARL6 ARMC1 ARMC6 ARSA ARVCF ASAH1 ASNS ASPHD2 ASPSCR1 ATF3 ATF7IP ATP2C2 ATP5MK ATP6V0A1 ATP6V0A2 ATP6V0D1 ATP6V1D ATXN2 ATXN3 B4GALNT4 B4GALT4 B4GALT7 BACE2 BATF2 BAZ1B BBC3 BBX BCAM BCAT2 BCL2L2 BCL2L2-PABPN1 BCL7B BIN1 BKGD BLCAP BLOC1S1 BMX BRI3BP BTBD18 BTBD3 BZW2 C11orf24 C14orf132 C14orf180 C14orf93 C1GALT1 C1QC C1orf198 C2orf42 C3AR1 C6orf136 C9orf153 CA1 CACNA1D CACNA1E CACNA2D2 CALCOCO1 CALHM6 CAMK1D CAMK2G CARD10 CARD8 CARF CARNS1 CASP1 CASP5 CASP7 CATSPERE CBS CC2D2B CCDC117 CCDC14 CCDC90B CCL4L2 CCL8 CCNB1IP1 CCNC CCND3 CCNG2 CCR3 CCT3 CD1E CD24 CD274 CD300A CD300LF CD3D CD69 CD84 CDC42EP1 CDCA3 CDCA7L CDK11A CDK14 CDKN3 CEACAM1 CELF1 CELF2 CEP170B CEP295 CEP350 CEP57L1 CFL2 CHD1L CHI3L2 CHKB CHP1 CHRFAM7A CIBAR1 CIMAP1B CLCN2 CLDN15 CLDN7 CLEC2D CLINT1 CLIP3 CLPB CLPP CLPX CLYBL CMKLR1 CNKSR3 CNOT10 CNOT8 CNP CNPY3 COBLL1 COG2 COG8 COIL COL28A1 COL6A2 COPB2 CPEB1 CPLX2 CPNE7 CPSF4 CPT1B CRLF2 CSDC2 CSF2RA CSF3R CSNK1G1 CSRP1 CTCF CTDSP1 CTH CTNNBL1 CTSW CUL4B CX3CL1 CXCL10 CXXC5 CYB561D1 CYB561D2 CYB5B CYBC1 CYFIP1 CYLD CYP3A4 CYP4A22 CYP4Z1 CYRIB CYSLTR2 CZIB DACH1 DALRD3 DAP DAPK1 DAPK2 DCTN1 DDHD2 DDX3X DDX5 DDX59 DDX60 DDX60L DENND11 DENND2B DGKA DHDDS DHPS DHX57 DIS3L2 DLK1 DMAC2 DMAP1 DNAJB1 DNAJB2 DNAJB6 DNAJC14 DNAJC19 DNAJC7 DOCK10 DPF2 DPY19L2 DPYS DSC2 DTL DVL2 DYNC1I2 DYNLT1 DYSF E4F1 EAPP EDC3 EEF1D EEIG2 EFCAB10 EFHB EFHD2 EGLN2 EIF2AK2 EIF4G2 EIF5A2 EIPR1 ELL2 ELMO1 ELP6 EML2 EML4 ENDOV ENO2 ENOSF1 EPB41L3 EPN2 EPN3 EPSTI1 ERBIN ERGIC1 ERGIC3 ERICH2 ERLIN2 ERMN ERMP1 ERRFI1 ESPN ESYT2 ETFA ETV7 EVL EXD1 EXOC3 EXOC3L1 EXOSC2 F8 FAAP24 FAM107B FAM110A FAM114A2 FAM131B FAM135A FAM168A FAM174B FAM220A FAM227B FAM234A FAM234B FAM32A FAM3B FAM47E FAM53C FARP2 FARS2 FBP1 FBXL6 FBXO6 FCAR FCER1G FCGR1A FCGRT FCHSD2 FCSK FDFT1 FDXR FGF13 FHIP1A FIGNL1 FIP1L1 FKBP3 FLNA FLT1 FNDC11 FOXN3 FRMD5 FRMD8 FRY FSCN1 FUT3 FXYD1 FYN G3BP2 GAD1 GAL3ST1 GALM GALNT1 GAPT GASK1B GATD1 GATD3 GBP1 GBP2 GBP3 GBP4 GBP5 GBP6 GCH1 GCLM GDA GDAP1L1 GDPD3 GET1 GFOD1 GFRA3 GGT1 GIGYF2 GIMAP2 GINM1 GK GK2 GLTP GNAI2 GNAT1 GNB2 GOLGA4 GOLGA8Q GOLGA8R GPKOW GPN3 GPR160 GPR55 GPS1 GREB1 GRINA GRK3 GRK4 GRK6 GSS GTF2I GTF3C3 GYPA H2AC11 H2AC17 H2AZ2 H2BC10 H4C6 HACE1 HADHB HAUS1 HAX1 HDAC5 HDAC6 HDAC7 HDAC8 HDLBP HELLS HEPACAM2 HES2 HLA-A HNF4A HNRNPA1 HOXA3 HP1BP3 HRH4 HSD17B10 HSD17B4 HSF4 HSPA2 HSPBAP1 HUWE1 HYAL1 HYAL2 HYAL3 IDH3A IDO1 IFI35 IFITM1 IFITM2 IFITM3 IFITM5 IFRD1 IFRD2 IFT81 IKBKG IKZF2 IKZF3 IL13 IL15RA IL1RN IL2RA IL32 IL3RA IL5RA IL6 IMMP2L IMPDH2 INF2 INPP1 INTS12 INTS13 INTS14 INTS15 INTS6 INTS9 IP6K2 IPO7 IQCE IRF1 IRF7 ISG20 ITFG2 ITPR2 IVD JAK2 JAKMIP1 JCHAIN JMJD7 KANSL1 KAT6B KBTBD11 KBTBD2 KCNK6 KCNK7 KCNMA1 KCTD21 KDELR1 KDM1B KHSRP KIAA0586 KIF1B KIFC1 KIFC3 KLC2 KLC4 KLHDC7B KLHL26 KLHL6 KLRB1 KMT2A KPNA2 KPNB1 KRT13 KRT79 KSR1 LAD1 LAMP3 LAMTOR1 LAMTOR4 LARP1 LARP7 LCA5L LCK LCLAT1 LCP2 LDHA LEPROTL1 LGALS3 LGALS8 LHFPL2 LIMA1 LIMK2 LIMS1 LIPM LMAN2L LMF2 LNX1 LOC730098 LONP2 LRRC37A2 LRRC8E LRRFIP2 LRRIQ3 LRSAM1 LSMEM2 LTB LTB4R LTBP4 LY6G6C LYPD5 LYRM1 MACF1 MAMSTR MAN2B1 MAP7D1 MAPK7 MAPK8IP2 MAPKAP1 MAPKBP1 MARK2 MARK3 MATK MATR3 MBNL2 MBP MCCC2 MCM7 MEAF6 MED13L MED17 MEF2D MEIS1 METRNL METTL22 METTL23 METTL5 MFGE8 MFSD1 MFSD6L MGAT4B MGST1 MIER2 MIOS MIOX MITF MLKL MLLT10 MLXIP MME MMS19 MOB3C MOV10 MPC2 MPRIP MPV17 MRAS MRE11 MRPL48 MRPL52 MRPL55 MRPL58 MSH2 MSL3 MSMB MSMO1 MSR1 MT2A MT3 MTA2 MTHFSD MTIF2 MTMR3 MUTYH MVK MX1 MX2 MXRA8 MYB MYL11 MYLK MYO15B MYO1E MYO7B NAA60 NAA80 NAB1 NARS1 NAT8 NAT9 NBAS NBN NCAPH2 NCEH1 NCF1 NCF2 NCKAP1L NCKIPSD NCOA4 NCOA7 NDRG2 NDUFAF1 NDUFB1 NDUFB2 NDUFB3 NDUFB5 NDUFS8 NEBL NEIL2 NELFE NELL2 NEU3 NF2 NFE2L1 NFKBIZ NIN NIPSNAP1 NKG7 NKIRAS2 NLRP6 NOAZFP NOL8 NOP2 NOP53 NPIPA5 NPRL2 NR1H2 NR1H3 NR2C2AP NRDE2 NRIP3 NRN1 NRSN2 NSD1 NSDHL NSMCE1 NT5C3A NTRK1 NUP93 NUSAP1 NUTM2F NXF1 OAS1 OCIAD1 OFD1 OGFOD2 OGG1 OIP5 OLFM1 OR4F17 ORC4 OTUB1 P2RX6 P2RY14 P2RY2 P2RY6 P4HB PABPC1 PACSIN1 PAM16 PAN3 PARD3 PARP9 PAX5 PAX6 PC PCCA PCCB PCM1 PCMT1 PCYT1B PDCD1LG2 PDE4B PDK1 PDK2 PDK3 PDZK1IP1 PFAS PFKFB4 PFN2 PGAP2 PGGHG PHACTR2 PHC3 PHF10 PHF11 PHF23 PIGH PIGO PIK3R6 PINLYP PIP5K1A PKD1 PKHD1L1 PKP3 PLAUR PLD3 PLEKHA4 PLEKHB1 PLK1 PLPP2 PLPPR1 PLS3 PLSCR1 PLTP PLXNB2 PMEL PMF1-BGLAP PML PNPLA4 POM121C POMC POMT1 POT1 POU2F2 PPARA PPFIBP2 PPHLN1 PPIE PPIP5K2 PPM1A PPP1CC PPP1R12B PPP1R7 PPP4R1 PPP4R4 PPP6R2 PRDX1 PRICKLE1 PRIMPOL PRKCH PRKRIP1 PRMT1 PRMT2 PRMT7 PROC PRORP PRPF31 PRPF8 PRPSAP2 PRR14L PRR16 PRR5 PRR5L PRRG1 PRUNE1 PRUNE2 PSMA4 PSMA6 PSMB8 PSMB9 PSMC3 PSMD13 PSMD3 PSME3IP1 PTBP1 PTGR1 PTPA PTPN20 PTPN22 PTPN7 PTPRC PYCR1 PYM1 QNG1 QTGAL QTMAN RAB11FIP4 RAB30 RAB3IP RAB40C RAB44 RAB7A RAB9A RABAC1 RAD51 RAD54L RALGAPA2 RANBP3 RAP1GAP RAPGEF2 RASSF1 RBCK1 RBIS RBM33 RBM39 RBM47 RBP5 RBPJ RCC1 RCL1 RELA RELL1 RERE RETN RFXANK RGS6 RHBDD1 RHBDF2 RHNO1 RHOT2 RIC8A RIT1 RMDN1 RMI2 RMND5B RNASET2 RND1 RNF10 RNF144A RNF19A RNF213 RNF31 RNF41 RNPC3 RP9 RPA1 RPA3 RPH3AL RPL10 RPL13 RPL17 RPL19 RPL29 RPL3 RPL32 RPL39L RPS3A RPS6KA1 RPS6KA2 RPS6KA3 RRAS2 RTP4 RUFY1 RUMY3 RUSC1 SAMD4A SAT1 SBF1 SBNO1 SCAF11 SCAF8 SCARF1 SCGN SCMH1 SCRN1 SCT SDHA SDHAF3 SDHB SEC11A SEC23A SEC31A SECTM1 SELENOI SEMA3A SEMA3B SEMA3F SEMA4A SEMA4B SEMA5B SEMA6A SENP7 SEPHS2 SEPTIN11 SEPTIN2 SEPTIN4 SERF1A SERHL2 SERPING1 SESN3 SFMBT2 SGK1 SGSM2 SH2B1 SH2D3C SH3BGR SH3BGRL SHF SHISA9 SHLD1 SHOC1 SIGIRR SIN3A SIRPB1 SIRT3 SIRT6 SIVA1 SKP2 SLC12A6 SLC16A14 SLC16A3 SLC22A5 SLC25A29 SLC25A45 SLC27A3 SLC29A2 SLC35A1 SLC35A2 SLC35B1 SLC35B2 SLC35B4 SLC35D1 SLC35H1 SLC38A3 SLC39A1 SLC39A13 SLC43A3 SLC49A4 SLC4A8 SLC52A1 SLC5A3 SLC71A2 SLCO4A1 SLF2 SLFN11 SLFN13 SMAD2 SMAD5 SMARCC2 SMARCE1 SMC4 SMCO4 SMG9 SMPD3 SMPD4 SNX11 SNX20 SNX6 SOCS1 SOCS2 SON SORBS1 SORT1 SPATA24 SPATS2L SPHK1 SPMIP4 SPON2 SPTSSA SQSTM1 SREBF1 SRGAP3 SSBP4 SSR3 ST7L STAC3 STAG2 STAM STARD5 STAT5A STAT6 STAU2 STIL STIM1 STK11IP STK25 STOML1 STRADA STRADB STUB1 STX11 STXBP1 STXBP5 SUGCT SUGT1 SUMF2 SUPT5H SUSD1 SVBP SYCE3 SYNE1 SYT1 SYTL2 TAB2 TAF1C TAF1D TAL1 TAOK1 TAP1 TARBP2 TAX1BP1 TBC1D5 TBXAS1 TCEANC2 TCF12 TCF4 TCF7L2 TCP11L1 TDP1 TEAD1 TEAD2 TEC TEDC1 TESPA1 TEX30 TFDP2 THOC5 THUMPD1 TIFA TIGD3 TIMM23 TIMM50 TIMP1 TK2 TLN2 TM2D1 TMBIM6 TMED10 TMED8 TMEM115 TMEM116 TMEM123 TMEM132A TMEM135 TMEM176B TMEM179 TMEM185A TMEM205 TMEM219 TMEM244 TMEM273 TMEM44 TMEM87A TMEM92 TMOD2 TNFAIP8 TNFSF10 TNFSF13B TNK2 TNNT1 TOGARAM1 TOP6BL TP53I11 TP53INP2 TPCN1 TRAF3 TRAPPC14 TREX1 TRIM15 TRIM2 TRIM22 TRIM28 TRIM5 TRIM52 TRIM6 TRIM65 TRIP6 TSC22D3 TSEN2 TSPAN4 TSPAN5 TTC14 TTYH1 TUBA4A TUBB6 TUSC2 TWF1 TXNDC15 TYMP U2AF1L4 UBALD2 UBAP2 UBAP2L UBASH3B UBE2C UBE2E2 UBE2H UBE2L6 UBE2Z UBE3A UBR5 UBR7 UBXN1 UGCG UGDH UMAD1 UNKL UQCC1 UROD USE1 USF1 USP19 USP28 USP3 USP40 USP9Y VAMP5 VDAC2 VILL VMP1 VPS33A VPS35 VPS4B VPS72 VPS8 VPS9D1 VSTM5 WARS1 WDFY1 WDR17 WDR49 WDR83 WDR90 WEE1 XAF1 XPC XPOT XRCC1 XRN1 YAE1 YEATS4 YLPM1 YME1L1 YTHDF1 ZBP1 ZBTB17 ZBTB37 ZC3H14 ZCCHC13 ZCCHC17 ZDHHC11 ZEB2 ZFAND1 ZFAND5 ZFAND6 ZFP64 ZFP90 ZFYVE28 ZGPAT ZMYND10 ZNF100 ZNF148 ZNF169 ZNF208 ZNF250 ZNF263 ZNF283 ZNF317 ZNF345 ZNF35 ZNF410 ZNF438 ZNF468 ZNF517 ZNF540 ZNF563 ZNF580 ZNF621 ZNF66 ZNF668 ZNF680 ZNF683 ZNF691 ZNF706 ZNF75D ZNF766 ZNF790 ZNF800 ZNF81 ZNF84 ZNF875 ZSCAN2 ZSCAN29 ZSCAN30

Column: medi-97-e9817-s007.xlsx-TableE7_lncRNA_EAL_vs_control_D-Target_official_symbol
Caption: Supplemental Digital Content
Genes (1201): A2M ABCB7 ABCD4 ABHD1 ABHD2 ABRAXAS1 ACAD10 ACADM ACE ACER3 ACLY ACOT11 ACP2 ACSL4 ACTB ACTN4 ACYP2 ADAMTSL4 ADARB1 ADGRE1 ADGRG1 ADGRG5 ADM2 ADSS1 ADTRP AEBP2 AGER AGO3 AIM2 AIMP2 AJUBA AKT1 AKT3 ALB ALDH3B1 ALG8 ALKBH2 ANAPC10 ANAPC11 ANAPC15 ANGPT1 ANGPTL4 ANGPTL8 ANKRD22 ANKRD6 ANO10 ANO9 ANXA1 ANXA11 ANXA2 ANXA5 AP1M1 AP1M2 AP2M1 APBB1 API5 APOA1 APOBEC3H APOF APOH APOL1 APOL2 APOL4 APOL6 APOO APTX ARHGAP21 ARHGAP4 ARHGEF17 ARHGEF9 ARIH2 ARL6 ARMC1 ARMC6 ARSA ARVCF ASAH1 ASNS ASPHD2 ASPSCR1 ATF3 ATF7IP ATP2C2 ATP5MK ATP6V0A1 ATP6V0A2 ATP6V0D1 ATP6V1D ATXN2 ATXN3 B4GALNT4 B4GALT4 B4GALT7 BACE2 BATF2 BAZ1B BBC3 BBX BCAM BCAT2 BCL2L2 BCL2L2-PABPN1 BCL7B BIN1 BKGD BLCAP BLOC1S1 BMX BRI3BP BTBD18 BTBD3 BZW2 C11orf24 C14orf132 C14orf180 C14orf93 C1GALT1 C1QC C1orf198 C2orf42 C3AR1 C6orf136 C9orf153 CA1 CACNA1D CACNA1E CACNA2D2 CALCOCO1 CALHM6 CAMK1D CAMK2G CARD10 CARD8 CARF CARNS1 CASP1 CASP5 CASP7 CATSPERE CBS CC2D2B CCDC117 CCDC14 CCDC90B CCL4L2 CCL8 CCNB1IP1 CCNC CCND3 CCNG2 CCR3 CCT3 CD1E CD24 CD274 CD300A CD300LF CD3D CD69 CD84 CDC42EP1 CDCA3 CDCA7L CDK11A CDK14 CDKN3 CEACAM1 CELF1 CELF2 CEP170B CEP295 CEP350 CEP57L1 CFL2 CHD1L CHI3L2 CHKB CHP1 CHRFAM7A CIBAR1 CIMAP1B CLCN2 CLDN15 CLDN7 CLEC2D CLINT1 CLIP3 CLPB CLPP CLPX CLYBL CMKLR1 CNKSR3 CNOT10 CNOT8 CNP CNPY3 COBLL1 COG2 COG8 COIL COL28A1 COL6A2 COPB2 CPEB1 CPLX2 CPNE7 CPSF4 CPT1B CRLF2 CSDC2 CSF2RA CSF3R CSNK1G1 CSRP1 CTCF CTDSP1 CTH CTNNBL1 CTSW CUL4B CX3CL1 CXCL10 CXXC5 CYB561D1 CYB561D2 CYB5B CYBC1 CYFIP1 CYLD CYP3A4 CYP4A22 CYP4Z1 CYRIB CYSLTR2 CZIB DACH1 DALRD3 DAP DAPK1 DAPK2 DCTN1 DDHD2 DDX3X DDX5 DDX59 DDX60 DDX60L DENND11 DENND2B DGKA DHDDS DHPS DHX57 DIS3L2 DLK1 DMAC2 DMAP1 DNAJB1 DNAJB2 DNAJB6 DNAJC14 DNAJC19 DNAJC7 DOCK10 DPF2 DPY19L2 DPYS DSC2 DTL DVL2 DYNC1I2 DYNLT1 DYSF E4F1 EAPP EDC3 EEF1D EEIG2 EFCAB10 EFHB EFHD2 EGLN2 EIF2AK2 EIF4G2 EIF5A2 EIPR1 ELL2 ELMO1 ELP6 EML2 EML4 ENDOV ENO2 ENOSF1 EPB41L3 EPN2 EPN3 EPSTI1 ERBIN ERGIC1 ERGIC3 ERICH2 ERLIN2 ERMN ERMP1 ERRFI1 ESPN ESYT2 ETFA ETV7 EVL EXD1 EXOC3 EXOC3L1 EXOSC2 F8 FAAP24 FAM107B FAM110A FAM114A2 FAM131B FAM135A FAM168A FAM174B FAM220A FAM227B FAM234A FAM234B FAM32A FAM3B FAM47E FAM53C FARP2 FARS2 FBP1 FBXL6 FBXO6 FCAR FCER1G FCGR1A FCGRT FCHSD2 FCSK FDFT1 FDXR FGF13 FHIP1A FIGNL1 FIP1L1 FKBP3 FLNA FLT1 FNDC11 FOXN3 FRMD5 FRMD8 FRY FSCN1 FUT3 FXYD1 FYN G3BP2 GAD1 GAL3ST1 GALM GALNT1 GAPT GASK1B GATD1 GATD3 GBP1 GBP2 GBP3 GBP4 GBP5 GBP6 GCH1 GCLM GDA GDAP1L1 GDPD3 GET1 GFOD1 GFRA3 GGT1 GIGYF2 GIMAP2 GINM1 GK GK2 GLTP GNAI2 GNAT1 GNB2 GOLGA4 GOLGA8Q GOLGA8R GPKOW GPN3 GPR160 GPR55 GPS1 GREB1 GRINA GRK3 GRK4 GRK6 GSS GTF2I GTF3C3 GYPA H2AC11 H2AC17 H2AZ2 H3-7 H4C6 HACE1 HADHB HAUS1 HAX1 HDAC5 HDAC6 HDAC7 HDAC8 HDLBP HELLS HEPACAM2 HES2 HLA-A HNF4A HNRNPA1 HOXA3 HP1BP3 HRH4 HSD17B10 HSD17B4 HSF4 HSPA2 HSPBAP1 HUWE1 HYAL1 HYAL2 HYAL3 IDH3A IDO1 IFI35 IFITM1 IFITM2 IFITM3 IFITM5 IFRD1 IFRD2 IFT81 IKBKG IKZF2 IKZF3 IL13 IL15RA IL1RN IL2RA IL32 IL3RA IL5RA IL6 IMMP2L IMPDH2 INF2 INPP1 INTS12 INTS13 INTS14 INTS15 INTS6 INTS9 IP6K2 IPO7 IQCE IRF1 IRF7 ISG20 ITFG2 ITPR2 IVD JAK2 JAKMIP1 JCHAIN JMJD7 KANSL1 KAT6B KBTBD11 KBTBD2 KCNK6 KCNK7 KCNMA1 KCTD21 KDELR1 KDM1B KHSRP KIAA0586 KIF1B KIFC1 KIFC3 KLC2 KLC4 KLHDC7B KLHL26 KLHL6 KLRB1 KMT2A KPNA2 KPNB1 KRT13 KRT79 KSR1 LAD1 LAMP3 LAMTOR1 LAMTOR4 LARP1 LARP7 LCA5L LCK LCLAT1 LCP2 LDHA LEPROTL1 LGALS3 LGALS8 LHFPL2 LIMA1 LIMK2 LIMS1 LIPM LMAN2L LMF2 LNX1 LONP2 LRRC37A2 LRRC8E LRRFIP2 LRRIQ3 LRSAM1 LSMEM2 LTB LTB4R LTBP4 LY6G6C LYPD5 LYRM1 MACF1 MAMSTR MAN2B1 MAP7D1 MAPK7 MAPK8IP2 MAPKAP1 MAPKBP1 MARK2 MARK3 MATK MATR3 MBNL2 MBP MCCC2 MCM7 MEAF6 MED13L MED17 MEF2D MEIS1 METRNL METTL22 METTL23 METTL5 MFGE8 MFSD1 MFSD6L MGAT4B MGST1 MIER2 MIOS MIOX MITF MLKL MLLT10 MLXIP MME MMS19 MOB3C MOV10 MPC2 MPRIP MPV17 MRAS MRE11 MRPL48 MRPL52 MRPL55 MRPL58 MSH2 MSL3 MSMB MSMO1 MSR1 MT2A MT3 MTA2 MTHFSD MTIF2 MTMR3 MUTYH MVK MX1 MX2 MXRA8 MYB MYL11 MYLK MYO15B MYO1E MYO7B NAA60 NAB1 NARS1 NAT8 NAT9 NBAS NBN NCAPH2 NCEH1 NCF1 NCF2 NCKAP1L NCKIPSD NCOA4 NCOA7 NDRG2 NDUFAF1 NDUFB1 NDUFB2 NDUFB3 NDUFB5 NDUFS8 NEBL NEIL2 NELFE NELL2 NEU3 NF2 NFE2L1 NFKBIZ NIN NIPSNAP1 NKG7 NKIRAS2 NLRP6 NOAZFP NOL8 NOP2 NOP53 NPIPA5 NPRL2 NR1H2 NR1H3 NR2C2AP NRDE2 NRIP3 NRN1 NRSN2 NSD1 NSDHL NSMCE1 NT5C3A NTRK1 NUP93 NUSAP1 NUTM2F NXF1 OAS1 OCIAD1 OFD1 OGFOD2 OGG1 OIP5 OLFM1 OR4F17 ORC4 OTUB1 P2RX6 P2RY14 P2RY2 P2RY6 P4HB PABPC1 PACSIN1 PAK6 PAM16 PAN3 PARD3 PARP9 PAX5 PAX6 PC PCCA PCCB PCM1 PCMT1 PCYT1B PDCD1LG2 PDE4B PDK1 PDK2 PDK3 PDZK1IP1 PFAS PFKFB4 PFN2 PGAP2 PGGHG PHACTR2 PHC3 PHF10 PHF11 PHF23 PIGH PIGO PIK3R6 PINLYP PIP5K1A PKD1 PKHD1L1 PKP3 PLAUR PLD3 PLEKHA4 PLEKHB1 PLK1 PLPP2 PLPPR1 PLS3 PLSCR1 PLTP PLXNB2 PMEL PMF1-BGLAP PML PNPLA4 POM121C POMC POMT1 POT1 POU2F2 PPARA PPFIBP2 PPHLN1 PPIE PPIP5K2 PPM1A PPP1CC PPP1R12B PPP1R7 PPP4R1 PPP4R4 PPP6R2 PRDX1 PRICKLE1 PRIMPOL PRKCH PRKRIP1 PRMT1 PRMT2 PRMT7 PROC PRORP PRPF31 PRPF8 PRPSAP2 PRR14L PRR16 PRR5 PRR5L PRRG1 PRUNE1 PRUNE2 PSMA4 PSMA6 PSMB8 PSMB9 PSMC3 PSMD13 PSMD3 PSME3IP1 PTBP1 PTGR1 PTPA PTPN20 PTPN22 PTPN7 PTPRC PYCR1 PYM1 QNG1 QTGAL QTMAN RAB11FIP4 RAB30 RAB3IP RAB40C RAB44 RAB7A RAB9A RABAC1 RAD51 RAD54L RALGAPA2 RANBP3 RAP1GAP RAPGEF2 RASSF1 RBCK1 RBIS RBM33 RBM39 RBM47 RBP5 RBPJ RCC1 RCL1 RELA RELL1 RERE RETN RFXANK RGS6 RHBDD1 RHBDF2 RHNO1 RHOT2 RIC8A RIT1 RMDN1 RMI2 RMND5B RNASET2 RND1 RNF10 RNF144A RNF19A RNF213 RNF31 RNF41 RNPC3 RP9 RPA1 RPA3 RPH3AL RPL10 RPL13 RPL17 RPL19 RPL29 RPL3 RPL32 RPL39L RPS3A RPS6KA1 RPS6KA2 RPS6KA3 RRAS2 RTP4 RUFY1 RUMY3 RUSC1 SAMD4A SAT1 SBF1 SBNO1 SCAF11 SCAF8 SCARF1 SCGN SCMH1 SCO2 SCRN1 SCT SDHA SDHAF3 SDHB SEC11A SEC23A SEC31A SECTM1 SELENOI SEMA3A SEMA3B SEMA3F SEMA4A SEMA4B SEMA5B SEMA6A SENP7 SEPHS2 SERF1A SERHL2 SERPING1 SESN3 SFMBT2 SGK1 SGSM2 SH2B1 SH2D3C SH3BGR SH3BGRL SHF SHISA9 SHLD1 SHOC1 SIGIRR SIN3A SIRPB1 SIRT3 SIRT6 SIVA1 SKP2 SLC12A6 SLC16A14 SLC16A3 SLC22A5 SLC25A29 SLC25A45 SLC27A3 SLC29A2 SLC35A1 SLC35A2 SLC35B1 SLC35B2 SLC35B4 SLC35D1 SLC35H1 SLC38A3 SLC39A1 SLC39A13 SLC43A3 SLC49A4 SLC4A8 SLC52A1 SLC5A3 SLC71A2 SLCO4A1 SLF2 SLFN11 SLFN13 SMAD2 SMAD5 SMARCC2 SMARCE1 SMC4 SMCO4 SMG9 SMPD3 SMPD4 SNX11 SNX20 SNX6 SOCS1 SOCS2 SON SORBS1 SORT1 SPATA24 SPATS2L SPHK1 SPMIP4 SPON2 SPTSSA SQSTM1 SREBF1 SRGAP3 SSBP4 SSR3 ST7L STAC3 STAG2 STAM STARD5 STAT5A STAT6 STAU2 STIL STIM1 STK11IP STK25 STOML1 STRADA STRADB STUB1 STX11 STXBP1 STXBP5 SUGCT SUGT1 SUMF2 SUPT5H SUSD1 SVBP SYCE3 SYNE1 SYT1 SYTL2 TAB2 TAF1C TAF1D TAL1 TAOK1 TAP1 TARBP2 TAX1BP1 TBC1D5 TBXAS1 TCEANC2 TCF12 TCF4 TCF7L2 TCP11L1 TDP1 TEAD1 TEAD2 TEC TEDC1 TESPA1 TEX30 TFDP2 THOC5 THUMPD1 TIFA TIGD3 TIMM23 TIMM50 TIMP1 TK2 TLN2 TM2D1 TMBIM6 TMED10 TMED8 TMEM115 TMEM116 TMEM123 TMEM132A TMEM135 TMEM176B TMEM179 TMEM185A TMEM205 TMEM219 TMEM244 TMEM273 TMEM44 TMEM87A TMEM92 TMOD2 TNFAIP8 TNFSF10 TNFSF13B TNK2 TNNT1 TOGARAM1 TOP6BL TP53I11 TP53INP2 TPCN1 TRAF3 TRAPPC14 TREX1 TRIM15 TRIM2 TRIM22 TRIM28 TRIM5 TRIM52 TRIM6 TRIM65 TRIP6 TSC22D3 TSEN2 TSPAN4 TSPAN5 TTC14 TTYH1 TUBA4A TUBB6 TUSC2 TWF1 TXNDC15 TYMP U2AF1L4 UBALD2 UBAP2 UBAP2L UBASH3B UBE2C UBE2E2 UBE2H UBE2L6 UBE2Z UBE3A UBR5 UBR7 UBXN1 UGCG UGDH UMAD1 UNKL UQCC1 UROD USE1 USF1 USP19 USP28 USP3 USP40 USP9Y VAMP5 VDAC2 VILL VMP1 VPS33A VPS35 VPS4B VPS72 VPS8 VPS9D1 VSTM5 WARS1 WDFY1 WDR17 WDR49 WDR83 WDR90 WEE1 XAF1 XPC XPOT XRCC1 XRN1 YAE1 YEATS4 YLPM1 YME1L1 YTHDF1 ZBP1 ZBTB17 ZBTB37 ZC3H14 ZCCHC13 ZCCHC17 ZDHHC11 ZEB2 ZFAND1 ZFAND5 ZFAND6 ZFP64 ZFP90 ZFYVE28 ZGPAT ZMYND10 ZNF100 ZNF148 ZNF169 ZNF208 ZNF250 ZNF263 ZNF283 ZNF317 ZNF345 ZNF35 ZNF410 ZNF438 ZNF468 ZNF517 ZNF540 ZNF563 ZNF580 ZNF621 ZNF66 ZNF668 ZNF680 ZNF683 ZNF691 ZNF706 ZNF75D ZNF766 ZNF790 ZNF800 ZNF81 ZNF84 ZNF875 ZSCAN2 ZSCAN29 ZSCAN30
